Paper: PMC10873344
Source: Rummagene, which extracts columns of genes from supplementary tables. Genes are given as human symbols even where the study used another organism, and not in the table's order.

Column: 41467_2024_45633_MOESM1_ESM.pdf-0-Unnamed_0
Genes (25): ABCD3, CHERP, DERL2, ERLEC1, FABP5, FAM8A1, HACD3, HERPUD1, HM13, KHDC1, OMA1, OS9, PRADC1, SEL1L, SURF4, SYVN1, TMUB1, UBE2D1, UBE2D3, UBE2J1, UNC50, VCP, VDAC1, VDAC2, VDAC3

Column: 41467_2024_45633_MOESM1_ESM.pdf-1-Unnamed_0
Genes (38): ATP1A1, BSG, CANX, CHST12, DDOST, DNAJC7, DPM1, EDEM3, EMILIN3, ERLEC1, FAM8A1, FBXO9, FOXRED2, GARS1, HM13, HYOU1, LAMC1, LOX, LRIG2, NCLN, NUP93, OS9, PIGK, PIGT, PLOD2, PRADC1, PTK7, RPN1, SEL1L, SERPINH1, SMIM14, STT3A, SYVN1, TMEM201, TMEM33, UBE2J1, VCP, YME1L1

Column: 41467_2024_45633_MOESM1_ESM.pdf-2-TMEM9
Genes (8): CERS2, HERPUD1, HPSE, JAM3, PIGS, TMED9, TMTC3, VDAC3
